Paper: PMC12633057
Gene lists read by software from the paper's tables and supplementary files (Rummagene). Names were converted to human gene symbols, whatever the organism studied; row order is not kept.

Column: nihpp-2025.10.17.683070v1.nxml-Table_2-Gene
Genes (12): CCL17, IFNG, CXCL10, IL13, CCL22, IDO1, IL10, GZMB, CXCL9, ARG1, IL5, PRF1

Column: nihpp-2025.10.17.683070v1.nxml-Table_3-Gene
Genes (7): BTLA, TIGIT, ICOS, CTLA4, LAG3, CD28, CD27
